Paper: PMC11419236 (part 2 of 2)
Source: Rummagene, which extracts columns of genes from supplementary tables. Genes are given as human symbols even where the study used another organism, and not in the table's order.

Column: media-2.pdf-43-PAMR1; media-2.pdf-43-PAMR1_1
Genes (105): KLKB1, FKBP14, THRAP3, ITGBL1, PLA2G10, FKBP5, SKAP2, CDC26, IL5RA, PDZD2, RIDA, GPKOW, IL17C, LECT2, SPRING1, ACRBP, PROC, CHCHD6, PPIB, TCN2, LRRFIP1, MYL3, CHP1, CLIP2, P4HB, CA4, GPRC5C, TMED1, FUOM, ARF6, LHPP, CD55, AKR1B1, ACP6, ANKMY2, CD164, RRM2, AGR2, CRHR1, LGALS4, TNFRSF12A, CLEC5A, MMP1, MMP12, TTF2, CXCL1, LYPLA2, TFPI, FABP5, SPINK6, NXPH1, FABP9, DUT, CHAD, ADAMTS16, SNX2, CYB5A, VSTM2L, DHPS, LPL, ENPEP, HSPA1A, IL2RA, NID2, FGF2, TIMP1, CHAC2, MKI67, F10, PTPRN2, CDH1, KIFBP, RTN4R, UPK3A, CNTN1, IL3RA, LAMP2, SLAMF6, PLXNB3, PLXNA4, GSN, RPGR, CHRDL2, DNMBP, LAP3, CSNK2A1, RAB27B, SCGN, SIL1, IDUA, TBC1D23, CASP4, REPS1, MCTS1, SAT1, EPHB4, AFM, NDUFS6, TGFBR3, PDLIM7, CCS, GNE, WFDC2, VEGFA, PRKG1

Column: media-2.pdf-44-CCL25
Genes (105): TXNDC9, ESM1, SUOX, ECSCR, RNF168, AKT3, IL32, KRT6C, SYTL4, CAMSAP1, IL18RAP, TERF1, MYOM3, PRAP1, CASP10, SOWAHA, GBA1, PAK4, LMOD1, NGRN, MAX, NUCB2, PSMG3, TCTN3, EHBP1, MESD, APOA2, HRAS, CD5L, SEPTIN9, RTBDN, NMI, PIK3AP1, EPO, AGT, CCN4, FCRL1, POLR2A, APOC1, PTPRF, NCS1, CHRDL1, FASLG, SSB, NSFL1C, S100A13, SV2A, C19orf12, RARRES2, HEXIM1, CALY, ITPA, FKBP7, IL31, SCN3B, ARMCX2, MICALL2, F2R, F2, ITGAV, DDX25, CCL27, ELOA, PRKAB1, SUGT1, TPR, CCT5, FBN2, MANF, VSIR, KIAA1549, PLIN1, PTPRH, LILRA3, RTN4IP1, LAG3, FCAR, HTR1B, TTR, SAP18, HMCN2, RBP2, EIF4EBP1, DCUN1D1, PON3, PINLYP, CD72, IFNAR1, FSHB, SHBG, SUSD2, SCGB1A1, TGFB1, SPAG1, CCDC134, F13B, ACAA1, PDCD1LG2, ITIH4, CXCL10, HK2, CEACAM21, SOX2, LILRA5, EFCAB14

Column: media-2.pdf-46-CFI
Genes (105): S100A11, FNDC1, PLG, GASK1A, ITGB7, CEACAM6, CD160, MZT1, CHCHD10, TGFA, BCL7A, CEP20, TP53I3, NT5E, MAP1LC3B2, ADM, ADAM15, UPK3BL1, TP53INP1, FABP4, CD200, DPP6, ACE, TRIM58, ICAM4, IL1R1, ASAH2, CRACR2A, DMD, TRIM24, CDC42BPB, NXPH3, B4GALT1, IL22RA1, UXS1, TPM3, KCNIP4, ATXN2L, DKK4, NFAT5, ZP3, TPSD1, ALPP, TXNDC5, CD248, FAM171A2, CDH23, UROD, IL7, RBP5, EIF5, DAND5, CST1, PPM1A, CD300C, GALNT3, MRPL46, ESAM, APOL1, CNPY2, ASAH1, MYCBP2, SCIN, PRAME, PDGFRB, IL24, ST8SIA1, DIPK1C, PCDH12, LYPD8, CAMLG, DLL4, TAX1BP1, CRIP2, GPHA2, NOTCH3, MAPRE3, CLEC10A, ST3GAL1, SORD, FGF19, SOD2, C1QA, FGFBP1, SLAMF7, LRTM1, ICAM5, BACH1, DOC2B, TNFRSF17, CLEC1A, CDCP1, VASH1, OSTN, RNASE1, ANKRD54, SIAE, TRIM40, GLRX, KIR2DL3, AKR7L, STX1B, IFNL2, RNASE4, AP2B1

Column: media-2.pdf-47-WIF1; media-2.pdf-47-WIF1_1
Genes (106): GKN1, APOA1, VPS37A, PM20D1, TNFRSF11B, DKK3, MCEMP1, CGREF1, GCG, SCARF2, GIMAP8, ATG4A, CYTH3, PTPRR, CXCL14, RANBP2, PBLD, TLR4, CRISP2, MAPT, SERPINA3, GGT5, CTSB, NECTIN1, CA1, TEF, SCARB2, CCL17, AZI2, SUMF2, PPIE, AMIGO1, SOST, BRK1, LGALS9, SLAMF8, ARHGEF5, CFP, TPT1, CTSD, ACP5, CPB1, PTPN1, PON1, TNFSF11, FCN2, DKKL1, ATP5F1D, NFASC, VASN, CD38, PDGFRA, CCL15, CD86, KIF20B, SHPK, C1orf56, TMPRSS15, SCARB1, PRR4, CORO6, PGLYRP2, FKBP4, FGF16, HIP1, MMP7, PRSS53, MED21, LTBP3, CCL16, SKAP1, CTRB1, ERBB3, DDC, AIFM1, FCRL5, BNIP3L, SKIC2, CEMIP2, VIT, CD300A, HLA-E, ADGRF5, GGT1, RSPO3, SGSH, QDPR, METAP1D, RAB6A, NDST1, LAMP1, VWF, KDR, GPNMB, EPHA1, HAO1, CD99, IRAG2, PRKCQ, NAAA, ERN1, AGER, NPHS2, PTGDS, MANEAL, MAG

Column: media-2.pdf-48-FXYD5; media-2.pdf-48-FXYD5_1
Genes (106): GABARAPL1, GRK5, RCOR1, ARID4B, KIAA0319, SLC4A1, CEBPB, NDUFA5, MTSS1, CLASP1, CA11, CSF2RA, TMEM132A, RBP1, TNFSF13B, EGFLAM, PRDX2, MAP3K5, OFD1, BMPER, NPHS1, ARNT, TNFSF12, PCDH1, GABRA4, VAT1, PPME1, DDX53, NBL1, TGFBR1, LILRA2, SLC1A4, FCRL6, IFI30, ITGA5, IL17RA, CD1C, EPHA2, IFIT1, ENG, PSMD1, FSTL3, PXDNL, LCN2, UBQLN3, PROCR, GAMT, BGLAP, TPMT, RBM19, SHC1, IL20RA, RAB3GAP1, ATXN2, M6PR, TBC1D5, F7, MUC2, APOF, CX3CL1, CXCL11, ECHDC3, KIR2DS4, SIRPB1, EPGN, KIAA2013, GABARAP, CD33, PPIF, OXT, GC, RICTOR, CLU, B3GNT7, BRD3, CAMKK1, IL17F, EPHX2, PPP1R14D, TNFRSF13B, PHLDB1, LILRB4, CSF3R, AXL, CD59, SIGLEC7, SEPTIN7, SERPINA7, SCAMP3, SCARF1, TJP3, SAA4, FDX1, SMPD1, FUCA1, TOP2B, MYOC, ATP1B3, CD209, CALCOCO2, GSTP1, AIDA, SIRT5, IL34, RARRES1, CENPF

Column: media-2.pdf-50-ENTPD6; media-2.pdf-50-ENTPD6_1
Genes (104): PRG2, SPINK5, ENOX2, AMY2A, AFP, UBAC1, RIPK4, PRSS2, CLIC5, RASGRF1, PDIA4, DTNB, SEMA3F, TNFRSF19, SIGLEC15, MDGA1, CLTA, MATN2, MAVS, TNFSF8, DEFB118, ARSA, NLGN2, IL12B, IL5, C1GALT1C1, DBH, TMPRSS11B, PREB, PAPPA, AGRP, CFH, MRPS16, OGN, TMPRSS5, ITGB5, THY1, HSD17B14, SNAP25, MTR, WARS1, LEPR, DDX39A, ACADM, JAM2, CST3, TDRKH, ENPP5, ADAMTSL4, PSCA, BST1, CRTAC1, ADCYAP1R1, PIK3IP1, TMEM25, HLA-A, CCN3, LILRB5, TPSG1, CD70, SEZ6L2, SLURP1, CYTL1, LGALS3, VSIG10L, TGM2, EPN1, SLC39A14, DLL1, GLB1, SMPDL3A, SLITRK6, PRR5, ATP1B4, FLT3LG, F3, CD5, KRT18, CCL24, LAYN, MUC13, XG, PLAU, VCAM1, IL18BP, ECE1, H2AP, ERC2, SEPTIN8, IL31RA, GAS2, FABP1, SNED1, MAP1LC3A, TPPP2, CSF2, CDON, FUT1, FGF6, CTSS, EPPK1, TNFRSF1A, FGF7, COL5A1

Column: media-2.pdf-51-SCARA5
Genes (104): MYL11, SPRR3, CFHR4, ITGB1, MET, NMNAT1, IQGAP2, PCNA, CRLF1, LEFTY2, DPP7, C9orf40, PEAR1, FLT1, VSIG10, IL36A, NCF2, CASQ2, PRSS22, HSPB1, CRELD2, PLA2G7, COL9A1, ATP2B4, RTKN2, CDH22, CUZD1, S100A12, EPB41L5, C5, CD74, ADGRD1, RCC1, CRH, NCAN, DSCAM, STX4, BPIFB1, RBKS, PSMG4, COMP, PSAPL1, GAL, WASL, CALB1, CRISP3, PPL, CTRL, TNFRSF4, IMMT, NCAM2, STAB2, IGFL4, MRPL28, PGA4, KIF1C, PECAM1, ACTA2, NHERF2, FCGR2A, IL10RB, CD3D, ICAM1, PLXDC2, MRC1, SHD, SULT2A1, CACNB1, IL1A, HJV, PPP3R1, BRD2, FCRLB, C1QL2, SMAD5, CD93, MB, CXADR, FLRT2, PPY, ANPEP, COX5B, DCUN1D2, EDNRB, LRP2, GAD2, IL12RB2, PALM2AKAP2, CINP, COX6B1, MATN3, OPTC, TOP1, IGFBP7, LETM1, PRDX3, ESPL1, CASP1, CAT, FXN, SLIT2, BAMBI, FLT4, PTTG1

Column: media-2.pdf-52-CCL21; media-2.pdf-52-CCL21_1
Genes (105): HYAL1, CCL19, CTSF, CSF3, NPTX1, ENTPD5, MME, EIF2AK3, ACRV1, IL17A, FABP3, SAXO6, TMED4, BMP6, DSG4, FOLR3, KRT5, LEO1, AMY2B, TXK, TUBB3, REXO2, ENOPH1, TNFRSF1B, PADI4, CAPN3, CCL8, PMS1, ADAM9, PDIA2, GLI2, NGF, HDGF, PSMA1, SCRN1, STX3, YAP1, ZNRD2, ICAM2, CLEC4D, CFHR2, CPA4, CD80, KLK3, IGSF8, PLA2G2A, STX16, PRG3, STX7, AMN, CA9, CLNS1A, VSNL1, CEP350, ISM1, NUDT15, SLC12A2, LTA4H, GPA33, BLOC1S2, SPINT3, TSPYL1, NECTIN2, CES3, LAMA1, TMED10, SEMA4C, NEB, CXCL12, NRP1, CCL7, CEACAM20, TFRC, ART5, PSMD9, GZMH, CELA3A, RNF31, CA5A, ADA, SLC16A1, PTPRC, POSTN, ANKRA2, TRIAP1, KLRC1, ASGR2, TIMP3, IGSF3, AKR1B10, GAST, FCGR3B, PILRB, PNMA2, TGFBI, BCAT1, FBP1, ADGRG2, CTHRC1, DCTN6, PPT1, C3, CDC25A, TAP1, SSC5D

Column: media-2.pdf-53-CLUL1; media-2.pdf-53-CLUL1_1
Genes (105): ROR1, CCL23, PRTG, CALB2, AGR3, CGA, LUZP2, HMGCS1, CCL26, RNASET2, PRDX1, XCL1, ACVRL1, COL6A3, AMPD3, NOMO1, SIGLEC8, NCR3LG1, PDE4D, KITLG, SCN2B, COL3A1, ALCAM, GCLM, MANSC4, SNCG, CDH2, GPR101, COMMD9, DGKZ, UMOD, CBX2, CORO1A, CPA1, HTR1A, FAM3D, TSPAN15, HAVCR2, LPO, SFRP1, DOCK9, PTH, EDN1, UPB1, PI16, L1CAM, GPIHBP1, DDT, IL1RN, NUDT2, CST7, CSF1R, F9, SYNGAP1, FAM3B, RRP15, TNNI3, HEPH, SCGB3A2, AMOT, CFD, WNT9A, HRG, RBFOX3, SPON2, SLAMF1, LCP1, CCN1, PLB1, FUT8, AMBN, PRTN3, PKN3, TSLP, OCLN, SIGLEC6, EVPL, SPRED2, HBZ, MST1, DENND2B, UHRF2, RPA2, CA2, BAX, S100G, CA3, CXCL9, CES2, COL1A1, SERPINH1, CEACAM8, DNM3, RBP7, SIGLEC10, BTN1A1, IL33, CXCL16, ENTPD2, IGF1R, IGDCC4, LILRA4, ANGPTL3, EPS8L2, DNAJA4

Column: media-2.pdf-54-FRZB; media-2.pdf-54-FRZB_1
Genes (106): CD109, LELP1, RETN, LBP, IL21R, KDM3A, PLA2G15, CFB, C1RL, NOTCH1, PAIP2B, LAIR1, CDH17, CEP152, TSPAN7, TRIM21, UNC5D, LGALS3BP, PRSS8, BCL2L11, CCL11, PTPRZ1, SERPINA12, PTN, PCDHB15, SLC13A1, PRRT3, SIRT1, TYRP1, NCR1, IL11, ROBO1, LMOD2, IL13, IDO1, TNFRSF8, EDIL3, NOS2, CEP170, PGLYRP4, CCNE1, PILRA, STX8, ECI2, LPA, CR2, FSTL1, SDHB, CELSR2, SOD3, RNF149, SYT1, STXBP3, PCDH9, SUSD5, CTSC, ULBP2, BIN2, SCN2A, FGA, TIMD4, EFNB2, AKR1C4, BLVRB, INSL5, JUN, MRPL52, NECAP2, KLK1, CD48, IFNG, BEX3, CILP, LY96, FGF12, SLMAP, TNN, CD300E, SMARCA2, MMP13, MMUT, GAS6, CD82, CD27, C1QBP, SCG2, TNFRSF10C, TBC1D17, WAS, TF, ELAVL4, PRL, ZPR1, ADAM8, OTOA, CNTNAP2, CPXM2, GOT1, TLR2, HSPB6, OSCAR, NDRG1, CNTN3, DDR1, FRMD4B, MAEA

Column: media-2.pdf-55-CXCL3; media-2.pdf-55-CXCL3_1
Genes (106): PGF, LY9, BTC, TSC1, MZB1, SETMAR, VTCN1, STOML2, CDC123, TLR1, INSL4, HS6ST2, ATF4, B3GAT3, NELL2, LRP1, LMNB1, SELL, CEBPA, REST, IGFBP6, TPBGL, SIGLEC9, PAM, TNF, MUC16, MELTF, GRPEL1, PLA2G1B, CPOX, ATP6AP2, TNXB, IL12RB1, FAM3C, DEFB116, CPB2, PTPRB, PSAP, INHBB, CXCL17, CPM, MEGF11, HSD17B3, PGR, PTPRS, MYO9B, OLFM4, NAMPT, LRP11, GUK1, CD163, TAFA5, ACOX1, CDNF, ADGRE2, GUSB, C1QTNF1, CTSO, LIF, EPHA4, CLEC11A, ALDH3A1, ACTN2, ANXA5, MCEE, SLITRK1, CTRC, PRDX6, FZD10, GFRAL, CPLX2, DPEP2, CCND2, MFAP3, SSBP1, MCFD2, DNLZ, MYH4, ICAM3, MBL2, HNF1A, FCER1A, ATF2, GTF2IRD1, FES, PNLIPRP1, DLGAP5, PGM2, RNF4, ACHE, PLCB1, AOC3, MANSC1, POMC, SHH, VEGFD, C4BPB, SUMF1, ITGAL, RELT, KLK8, GPC1, DPP10, CCL20, ADGRE5, PALM

Column: media-2.pdf-56-CDH15; media-2.pdf-56-CDH15_1
Genes (106): SUSD4, PTK7, HAGH, CELA2A, NGFR, PKD2, CSF2RB, EDDM3B, HYOU1, RSPO1, SHISA5, EXTL1, ADAMTS1, MFAP5, CD7, ARG1, PODXL, IMPG1, ENPP6, NPDC1, CR1, SERPINI2, SMPDL3B, IL7R, GRIN2B, APLP1, IFNW1, PRSS27, GPR37, ATRAID, CD300LF, HEG1, LRIG1, MRPL58, NOTCH2, IL20RB, TNFRSF10B, IGF2R, IL10, PTEN, MMP15, APOBR, NME3, DNPEP, ALPI, PZP, BSG, DUSP29, APOH, KLK13, MEP1B, A1BG, KLK6, FMR1, RAB6B, MEGF10, ANXA10, ISLR2, GNLY, MSLN, EFEMP1, ACTN4, ESR1, NOS3, FRMD7, HMOX1, SEMA6C, LY75, FOSB, AMDHD2, DMP1, PAEP, S100A16, GBP2, AZU1, PDP1, CLEC12A, CTBS, CA8, PKLR, ITGAX, CEP112, TSPAN8, ADAMTS13, TYRO3, CAPG, NXPE4, EVI2B, APOA4, ERCC1, ANG, TNR, ATRN, SH3BGRL2, BHMT2, CRYGD, SMTN, CFHR5, PRCP, SLC27A4, KLK14, PCSK9, CHGA, ERBB4, PCARE, LILRB2

Column: media-2.pdf-57-CPPED1; media-2.pdf-57-CPPED1_1
Genes (106): MYBPC2, CLPS, QPCT, EFNA1, GHRHR, CREG1, TET2, IL6R, FETUB, PSMC3, DHODH, BTN2A1, RPS10, TNFRSF9, GUCA2A, KLB, MAPK13, FABP6, CPE, CHRM1, BAIAP2, GJA8, MOG, CD34, FGFR4, APOD, MLN, TNFRSF14, CXCL13, LHB, RAB39B, ADAM12, TRAF3IP2, CCDC28A, VWA5A, CNTN4, KLRB1, TNFRSF21, DDA1, SPINK2, MUCL3, CTNNA1, B4GAT1, SERPING1, FLT3, FOLR1, MORN4, KLF4, PRELP, CHIT1, PTH1R, CLEC4A, TARM1, LILRA6, ACE2, PTGES2, CLC, SERPIND1, SEMA3G, BRDT, DCDC2C, DCBLD2, RP2, TSHB, TP73, CD83, NTF3, VMO1, BLMH, HMBS, ASPN, STX6, ADAMTS15, GHRL, INSL3, MARCO, OSM, SCGB3A1, IDI2, GBP4, POLR2F, SERPINA6, BST2, GP2, CLSTN2, NRCAM, EPCAM, C2, NAGA, IL6, IL25, WASF3, NEO1, C1QTNF5, EFHD1, IGFBP4, EIF5A, FMNL1, BSND, IL15RA, CD302, BTN3A2, CTSZ, LXN, CD244, THBD

Column: media-2.pdf-58-DTX2; media-2.pdf-58-DTX2_1
Genes (105): CD300LG, KIF22, TPPP3, BTLA, IGFBP1, IKZF2, KIRREL2, LYVE1, ITGB6, CALCA, TCN1, NLGN1, TP53BP1, PDE1C, FOS, ROBO4, PMCH, TDO2, MAN1A2, ATP5PO, TGOLN2, REG3G, BHLHE40, MPO, EPHB6, SERPINC1, CLEC6A, GAGE2A, SDC1, CTLA4, ZNF174, AGBL2, SERPINA1, SEZ6L, ARAF, FZD8, SF3B4, CD3G, VSIG2, MFGE8, FGF9, IL18, SLC51B, C8B, SCN3A, SLIRP, KLK10, COL9A2, CRNN, LILRB1, ERVV-1, ENPP2, NID1, PSME2, NPTN, FGFR2, MORF4L1, CRX, NTF4, GIPR, TMPRSS11D, SCG3, NRP2, ATP1B2, INSR, DDAH1, SPRR1B, MYBPC1, PLXDC1, HSDL2, QSOX1, PODXL2, SEMA7A, TOP1MT, GM2A, XPNPEP2, MMP8, CCL28, CCL22, CD40, GAD1, PDZK1, COPE, HMMR, SMOC2, NCLN, TPP1, HLA-DRA, CLEC4M, LTO1, TIMP2, KHDC3L, CD99L2, HSPG2, WFIKKN1, CTSH, STC2, SELPLG, COLEC12, PKD1, MIA, KLK15, PDCD1, SEL1L, MYOM1

Column: media-2.pdf-59-COPB2; media-2.pdf-59-COPB2_1
Genes (106): CD79B, SFTPD, TRAF3, PRND, IL17D, IL36G, USP47, CALCB, DYNC1H1, NUP50, AMBP, CSPG5, MAPK9, BATF, FST, RAC3, ADAM23, CD101, IZUMO1, PTPRM, PDCD6, CADPS, DCC, CDH6, RGMA, THBS4, CAPS, PBXIP1, IL18R1, HEBP1, MYL6B, CSNK1D, SPESP1, B2M, SCRG1, CRHBP, IL2RG, FAS, MCAM, CEACAM19, CFC1, NPPC, KLK7, DNER, TK1, CLEC7A, HS6ST1, PDCL2, CEACAM1, LMNB2, IL2RB, MLLT1, NMRK2, MTPN, OLR1, PBK, CSRP3, VSIG4, AGRN, CSTB, CLMP, LRRC38, LAMB1, NPL, SCT, NFATC3, TG, CYP24A1, TLR3, ART3, FAM20A, KCNC4, CCL3, GATA3, PPP1R12B, TNFSF13, CCN5, MAGEA3, DCLRE1C, KLRD1, TAGLN3, CCL18, SELE, SMOC1, EPHA10, SMPD3, DCTPP1, SERPINA9, FOLR2, ATP1B1, CCDC80, CD58, CREB3, GOLM2, ORM1, CD3E, OBP2B, VSTM1, WFIKKN2, SORCS2, CCL4, YY1, NINJ1, VWA1, CD4, BOC

Column: media-2.pdf-60-FOLH1; media-2.pdf-60-FOLH1_1
Genes (31): GUCY2C, TFPI2, MYOM2, IL1B, CIT, IL9, SPARCL1, GIPC2, CRTAM, AMIGO2, CLINT1, POF1B, SLC34A3, KIR2DL2, TNFRSF11A, HRC, WDR46, GIP, LRRC25, SPOCK1, HBQ1, HGF, CD177, NFIC, CREBZF, CLEC14A, COL18A1, ACP1, NPC2, DNAJA1, ENAH

Column: media-2.pdf-62-IL5RA
Genes (122): APOA1, CCL24, TRIM25, PGF, LRG1, IL20RB, LYVE1, INHBB, AXIN1, GNPDA2, HS6ST1, CXCL14, PON3, BTN3A2, MMP12, FURIN, LATS1, NPY, ADAM23, CD302, GPC1, LTBR, GRPEL1, SCP2, CD5L, SIGLEC1, RNASE4, RET, CKAP4, NUDT2, PAPPA, ACP1, LRRC25, CD207, VTI1A, LGALS4, SAT2, NELL1, F3, PLG, ISM1, ABO, PARP1, FN1, FGF5, EGFLAM, FCRL6, F13B, ATOX1, RAB44, HAVCR1, UROD, AGER, MEP1A, C4BPB, CLEC7A, SEZ6L2, UBAC1, CA12, ASGR2, LHPP, AMBN, CEP152, AHSG, ITIH4, CRELD1, LYAR, CCL21, WFDC2, FCRL3, SCAMP3, RPE, HRG, NCS1, NINJ1, AMIGO2, LUZP2, IGSF3, TRAF2, TRDMT1, IL17C, KLK6, CD48, VNN2, RALB, SUMF1, FOXO1, CTBS, MOG, GCNT1, FCGR2B, QSOX1, CD226, SHPK, OPTC, DECR1, VSIG2, CD58, TOP2B, CD33, LSP1, ADGRG1, NAMPT, CXCL9, IFNAR1, LY6D, PSMG4, STX7, NFKBIE, DTX3, PSMD9, SPINK2, S100A3, AMBP, F11, CD300E, LYZL2, IL10RA, TRIM58, EIF2AK2, LPCAT2, COL5A1

Column: media-2.pdf-69-TBC1D5
Genes (127): VPS28, PDCL2, SRPK2, RGL2, STOML2, ID4, CD3E, TSC1, NFKB2, TOP1MT, GATA3, TET2, DNAJA1, IL15, STAM, MTDH, MKI67, CASP2, VPS37A, IL5, GRSF1, REPS1, BIRC2, SIRT1, EIF4E, C9orf40, CREB3, SMAD1, ERBIN, BCL7B, TRIM26, OTUD6B, GOPC, DDX4, CPLX2, SEPTIN7, CASP4, MAP3K5, CA8, CCT5, PDE1C, ESR1, TERF1, KHDC3L, MORN4, CDK1, NDUFA5, IL2, USO1, ANKRA2, TLR2, TARS1, SMAD5, TRIM24, PDP1, PTP4A3, SSBP1, GNE, PBK, WASL, MUCL3, MRPS16, SMNDC1, HMMR, SLK, CREBZF, CXCL3, LYN, FGF20, SIT1, JCHAIN, LSM1, REST, BAG4, IL3, FOXO3, ENOPH1, ANXA1, RNF4, CYTH3, ICA1, NDUFS6, CLINT1, WDR46, CDC123, IL9, IL20RA, IL4, PNLIP, TAP1, RBPMS, AGR3, TXK, PALLD, NEDD9, PPBP, LSM8, NDST1, PSIP1, RICTOR, SMC3, PSMG3, IL13, CDC26, CEP164, DNAJC9, CD82, SKAP2, CD3G, IL33, PRUNE2, PRKCQ, DAB2, JMJD1C, MPIG6B, GAD2, MAEA, TCP11, GSAP, UBE2B, TNPO1, TREML1, IL17A, YTHDF3, LARP1, IFIT1, PTTG1

Column: media-2.pdf-72-Assay_Target
Genes (105): CPE, SAA4, CX3CL1, TMPRSS5, CFHR4, SPINK5, DPP6, LPO, BPIFB2, ART5, IL10RB, FUOM, DNPH1, PLA2G4A, SCN4B, VSIG2, ANGPT2, ACP1, TTR, MPHOSPH8, SDCCAG8, CFHR2, MFAP4, GRK5, CLEC5A, IFI30, CRIM1, CD70, SLMAP, TREML2, CD101, IL17RA, APOE, COL6A3, KLK7, AMN, PILRA, CEACAM1, SCLY, TNFSF11, CTHRC1, IL6ST, LRG1, GAL, CDH2, CNTN4, GRN, CRISP2, SELENOP, SERPINA1, CNPY4, YES1, CXCL17, USP8, MET, WFIKKN1, HMBS, SERPINB8, VEGFA, PROC, MEP1A, CXCL16, VSIG10L, GP6, TWF2, DDC, AHSG, PDCD1LG2, KLK11, CBLN4, PRDX1, SLITRK6, CD59, PVR, NUDT2, GRAP2, BCHE, HSDL2, SPINT1, NADK, COQ7, PILRB, FLT4, TGFBR2, IFNGR1, IL1R1, LYPD8, CLEC14A, NSFL1C, IST1, MRI1, BAG3, NRP2, TNFRSF12A, LGALS4, HPCAL1, ITGAL, EPS8L2, CTRB1, WFIKKN2, TPSD1, DSCAM, RNASE4, APOA4, LGALS9

Column: media-2.pdf-75-GBP1
Genes (105): LILRA6, GPR37, LGALS3, LIFR, ITGA6, GGCT, GSTM4, LCN15, ICAM2, GRIK2, IGF2R, KIR2DL2, KYNU, LEPR, LATS1, IL6R, HLA-DRA, LAMB1, INSL4, KLK6, LILRA5, HDGF, HMOX1, HSBP1, LZTFL1, LTBR, HYAL1, ITGB6, HJV, ICOSLG, KDR, GDNF, ISLR2, MGLL, LCN2, LY75, IGSF8, LGALS1, MAPK13, KIT, GFRAL, LONP1, MAPKAPK2, GLB1, GSTT2B, IGFBP3, HBQ1, LRP11, IL7R, IL10RA, LSP1, ITGB7, LRPAP1, ITIH1, IL19, ITPA, HNMT, IL15RA, MATN2, IL18R1, GGT1, KLK3, LPCAT2, GNAS, ITPR1, LRRN1, HCLS1, GDF15, IDUA, IFNGR2, HEXIM1, LYAR, LCAT, KLK14, GPC5, MAP2K1, IL17C, IL7, MCAM, IGDCC4, ITIH3, IGSF21, LTBP3, ITGA11, LYZL2, LGALS8, LYSMD3, GLRX5, IL2RA, MGMT, HS6ST1, MDH1, GOLGA3, GIPC2, MAN1A2, IFNAR1, HRG, LRCH4, HDDC2, MECR, ITGB2, GSR, GRHPR, KLRK1, GZMA

Column: media-2.pdf-76-MIA
Genes (105): RPE, ROBO4, NT5E, NPTX2, MMUT, PTPRZ1, PLTP, NOS1, RASSF2, PKN3, NUDT16, PDZK1, RET, NCS1, PARP1, NUMB, ROBO2, POMC, PCDH12, NRP1, PGF, SCARF1, MMP9, S100A16, RECK, NELL2, PRDX6, REG3A, PARD3, NCR1, PLIN3, PDCD1, PDE5A, PIGR, MIF, PODXL, RBM17, OGN, NRTN, PCDHB15, PTPRN2, NIT1, RNASE6, SCGB3A2, PF4, MSR1, RSPO3, RWDD1, PAG1, PHACTR2, S100A12, PGD, OLFM4, PPL, RELT, PLEKHO1, PGA4, NOMO1, MYOC, PMM2, QSOX1, PLA2G2A, PDGFRA, RAB11FIP3, SDC1, PSMD9, MYDGF, RBP5, PRKG1, SDC4, NFKBIE, PYY, PLSCR3, NID2, NCAM1, NEO1, RSPO1, SCARB2, SCGB3A1, SCAMP3, PCDH17, SCARA5, MUC13, PTK7, SDHB, MPI, NFU1, PAPPA, NUCB2, PCDH1, RTN4R, OMG, PON1, OMP, RNF43, MZB1, NPY, MMP3, PRKAB1, OSMR, NPPB, PRG2, PTGDS, ROBO1, PRND

Column: media-2.pdf-77-SEL1L
Genes (106): SERPINF2, SOST, VCAN, SPAG1, TREH, SEPTIN8, STC1, SUMF1, OCLN, TNC, SLAMF8, TNFSF14, SHPK, VAMP8, STX16, VMO1, CRIPTO, UXS1, TRIM58, SUMF2, SLAMF1, TRIM25, STK4, TP53I3, TLR4, THTPA, TIE1, ABHD14B, TNFRSF10A, SFTPA2, SLAMF7, TGFBI, VSTM1, SHBG, SLC39A14, TRIM40, SERPINB5, SV2A, SFTPA1, TNFRSF1B, SEZ6L2, TXNDC15, TBCC, TEX101, TOR1AIP1, SETMAR, SHH, SLIT2, ASRGL1, UMOD, TFPI2, ZBTB16, TFRC, THBS2, VWC2L, TPPP3, TG, SHISA5, THBS4, SERPINB6, SSC4D, THPO, ANXA11, SSC5D, TNXB, VTI1A, TNFAIP8, TP53, TMED8, TRAF2, SMPDL3A, TRDMT1, SEMA7A, SIGLEC7, TMEM25, VSNL1, TNFRSF8, SLC4A1, TGFB2, TNFSF8, YAP1, TK1, ZP3, ST6GAL1, SH3GLB2, SPOCK1, ULBP2, DAPK2, WIF1, SPON2, UROD, TACC3, VAT1, TOP2B, STC2, TNFRSF13C, SIGLEC5, SUSD5, ACAN, TPMT, TNFSF13, SUSD2, XCL1, TNFRSF4, SERPINI1, STAB2

Column: media-2.pdf-79-ODAM
Genes (106): ELOA, NUB1, COL4A1, TFPI, PSRC1, CLEC4G, SORT1, CHGA, FCRL5, MMP12, C2CD2L, GPR158, TIPE2, TFF1, ADAM15, IL16, CD74, CCDC50, SERPINE2, PKD1, LACRT, CCL7, LIPF, PTGR1, LGALS3BP, RNASE1, GSTA3, RGMB, CCL3, JAM3, FASLG, ENPEP, TEK, TNFRSF17, CD55, CCN2, LRRC37A2, RABGAP1L, C1S, RNASET2, RLN2, CCL27, SLC16A1, LPA, CCDC134, DUSP29, PRAP1, IL5RA, NAAA, MMP1, SPINK1, MMP13, RILPL2, CCL21, TSC22D1, ACHE, CTSH, ITIH5, CCL15, PRR4, SOD2, RNASE3, VAV3, CD300C, REG4, SCRN1, ENDOU, TNFRSF1A, GP5, VAMP5, IFNLR1, NPTX1, LILRB1, SEZ6L, CFH, LILRA3, ENTPD5, VASN, CD109, TDRKH, RTN4IP1, ERMAP, PI3, HGFAC, AGXT, IFIT3, FOXO1, THOP1, C1R, EDAR, SESTD1, ITIH4, SELE, SNX18, C1QTNF5, PALM2AKAP2, EDN1, PLXNA4, C6orf58, SPRR3, EGFR, PDGFC, CA5A, TIMP3, NINJ1, PLXDC2

Column: media-2.pdf-80-THY1
Genes (106): SIRPA, ACY3, CD5L, FCRL3, KLK4, HMCN2, TCN2, GNPDA2, GNPDA1, ADM, PRTN3, CARHSP1, SFRP1, FCER2, HLA-A, PENK, AGT, ADH4, VIT, ADAMTS8, PRSS22, ENG, ACYP1, SUSD4, AKR1B1, ADAMTS4, ACAA1, ABCA2, PNLIPRP2, REG1B, GZMB, ADGRE1, FABP6, PKLR, ADAM8, KITLG, SIGLEC10, PGLYRP1, ACTA2, REG1A, NAP1L4, CEACAM21, ITGB5, IGFBPL1, AAMDC, ACP5, CLIP2, TYRO3, APOD, ADGRB3, KLRD1, ADAMTS15, AIF1, TIGIT, BSG, ACOX1, ADAMTS13, PSAPL1, PAXX, DDT, RAD23B, CST1, ACP6, ACRBP, AFAP1, TGFB1, DKK4, ACRV1, LRIG1, MEGF11, OSTN, CDCP1, DPP7, ABO, SNX15, PYDC1, IL17RB, TMEM106A, AIF1L, PROCR, RANBP1, PSAP, ADGRE2, ADD1, DDAH1, ADAM22, CELSR2, IL1RAP, ADIPOQ, RBP1, ADAMTSL5, PRSS53, AHNAK2, RNF149, MLN, CLSTN3, ACVRL1, XRCC4, MEP1B, C1orf116, YOD1, ALDH1A1, PPP1R14A, TPK1, AGR2, LGMN

Column: media-2.pdf-81-ALDH3A1
Genes (106): CDA, BMPER, CD46, APOH, CEACAM6, CHLSN, CACYBP, CDNF, CC2D1A, CANT1, ARHGEF5, CD5, ANKMY2, AOC1, ASAH2, CALCOCO2, ANXA2, CAPG, CD36, APP, ANG, CBS, BLNK, AMIGO2, CD33, BRSK2, ATRAID, APCS, AZU1, ANPEP, CCL11, CASP3, CD300E, ALDH5A1, AMY2B, ARHGAP25, CD38, CD4, CELA2A, APBB1IP, AMOTL2, ATRN, CD80, BST1, CDON, BIN2, ANGPT1, CDH6, CCL18, CCL16, CD200R1, BST2, ARFIP1, CDSN, CD276, APOBR, CD300LF, ASAH1, CALB2, C3, AREG, AXL, CEACAM8, BTN3A2, CCDC80, CD209, CD2AP, CD164, CD69, C8B, ANXA5, CA4, BLMH, CD300A, BPIFA2, ALPP, ATP5IF1, ARHGAP45, CCL5, CDH5, CD22, CCL8, CD177, CASP9, APOF, CD72, ASPN, B4GALT1, C7, ARSA, CA1, APEX1, CCL24, CA2, ASGR1, CALCA, BTN2A1, BAIAP2, CD302, CASP8, CDH15, AOC3, BACC1, CD163, C1QTNF1, CD40

Column: media-2.pdf-83-EGFLAM
Genes (104): GATD3, IDO1, GFRA2, GFAP, ENO2, FCRL2, HEG1, GPIHBP1, HS3ST3B1, GP2, HSPA2, GPC1, FBP1, GPNMB, GORASP2, HYOU1, ICAM3, ENPP6, HSD17B14, GPRC5C, GGT5, FAM20A, ENPP7, FGFR4, FLT3, GIPC3, GALNT10, HPSE, GIMAP8, FCN1, GALNT3, GLO1, GIMAP7, FOXJ3, FABP1, FAP, GIT1, GPHA2, FKBP4, GGACT, EPHA2, IGF1R, FSHB, GCLM, GLT8D2, EPHB6, FUCA1, F11R, GC, GLRX, FOLR1, HEBP1, FGL1, GCNT1, GRP, HLA-E, HAVCR1, F7, GMFG, GPR15LG, GFRA3, FABP2, ERC2, EXTL1, ERN1, GFER, ENTPD6, FST, F2, HBZ, GALNT2, FABP4, FAM3B, FAM3D, IGFBP2, GMPR, FABP9, FCAR, FBN2, EGLN1, GZMH, ICAM5, FXYD5, GFRA1, FAM13A, FCRL1, FGFR2, GM2A, ERBB2, EPHA4, FAS, FES, EIF4G3, FCN2, F12, FGFBP2, FGFBP3, GP1BA, HIP1R, ENO3, FNDC1, FGF21, EREG, HMOX2

Column: media-2.pdf-85-MFGE8
Genes (105): MME, PACS2, MSRA, MST1, PRDX2, MITD1, PCDH9, NEXN, PDCD6, PGLYRP2, PLAUR, PCDH7, MUC2, PRSS27, PEAR1, PRRT3, ORM1, NAGPA, MSLN, MRC1, MILR1, NAPRT, PLAT, PAEP, PROK1, NCAN, NECTIN2, NTRK3, PRG3, PDGFRB, PPP1R14D, OMD, PIK3AP1, NPTXR, MOCS2, PFKFB2, PRELP, PLA2G15, PRSS8, NUDT5, P4HB, PINLYP, PDIA3, PLB1, PALM, NRCAM, PPCDC, PGLYRP4, NTF3, PADI4, PLXNB2, PPM1F, OPLAH, NT5C3A, OSCAR, PKD2, PM20D1, POSTN, PON2, PDZD2, PARK7, PLA2G1B, OTOA, NFASC, PCBD1, PEBP1, NAGK, NCR3LG1, MTUS1, PRSS2, MTSS2, MSMB, MMP8, PIBF1, NT5C, NPDC1, OGA, NBL1, MTHFSD, PON3, MUC16, MOG, MINDY1, PLXDC1, PAM, PCSK9, NMI, NPHS1, PER3, NFKB1, MYOM3, PECR, PPP2R5A, PLCB2, OBP2B, PODXL2, MPO, NOTCH2, OXT, NFE2, OSM, PEPD, PAMR1, PIK3IP1, NID1

Column: media-2.pdf-86-PRTFDC1
Genes (106): NHERF1, SEC31A, SERPINA12, SNX2, PTPRK, SFRP4, PXDNL, RPA2, SGSH, PTX3, SIGLEC9, SBSN, SMAD3, SPARCL1, PTPRM, RABEPK, SHMT1, SERPINA3, PXN, SFTPD, RPL14, SDK2, SERPINF1, ROR1, SERPINB9, SLURP1, PTN, S100A11, NHERF2, SIGLEC8, PSMG4, RIDA, SLC27A4, PSTPIP2, SIGLEC6, SMOC1, SNX9, RALY, SERPINA4, SELL, RBP7, PZP, SNAP25, PRTG, S100P, SH2B3, RARRES1, PSME2, SCGB1A1, PSME1, RHOC, PSG1, SERPINA6, SCPEP1, QPCT, SERPINH1, SMPD1, SEMA3F, SELP, S100A4, RBPMS2, SCARF2, SIAE, SAMD9L, SCGN, SEMA6C, RARRES2, PTPRF, RTBDN, S100A13, SERPING1, SKAP1, SLAMF6, PTPRC, SPINK2, SORD, RAB44, SNED1, SERPINA9, PSCA, RRM2B, PTGES2, RBP2, SEPTIN9, SERPINB1, SIRPB1, SMOC2, SCG3, PTS, PTPRH, SIL1, RNASE10, SEMA4D, QDPR, PVALB, SOD3, RABEP1, RAB6A, SCRG1, REG3G, SELPLG, SH3BP1, SIGLEC1, SERPINE1, SNCG, SLITRK1

Column: media-2.pdf-87-SPINK4
Genes (105): TBC1D17, VSIG10, TNFRSF9, NECTIN4, TGOLN2, FCGR3B, VCAM1, VWA1, WASF1, ANGPTL3, CSF1, STAT2, VSTM2L, TNFSF12, ST3GAL1, UBE2L6, GGH, TYRP1, WFDC12, WFDC2, TBC1D23, SPP1, TSPAN8, TSPYL1, TNN, SPON1, TST, CSF2, ART3, TXNDC5, VSIR, PDIA5, TAFA5, TNFRSF10B, TGFBR3, VEGFB, GPA33, VGF, VWC2, VNN1, TNFRSF19, TF, SPRED2, TIMP2, TXNDC9, BOC, WNT9A, TLR1, TEF, WARS1, TMPRSS11D, TCTN3, PRDX3, TNFRSF11A, TBCA, TNFSF10, TCN1, TTF2, GSTA1, SPINT3, LAMA4, VTCN1, TIMP4, TIMM10, LYPD3, ZBP1, UROS, TCL1A, SPINT2, STX8, TFF2, PDCD5, WWP2, TNFSF13B, TINAGL1, TYMP, TMPRSS15, TRIM5, SWAP70, TLR3, ST13, SPTLC1, TIGAR, WASHC3, TNFRSF14, TDP1, STXBP1, RILP, CD83, FGFBP1, ZFYVE19, TNFRSF11B, TIMD4, TMEM132A, UNC5D, TNFRSF13B, TNR, SUGP1, SULT2A1, TNFRSF6B, TSPAN15, THBD, SPINK8, GSTP1, TPSAB1

Column: media-2.pdf-88-CD7
Genes (105): AMBP, NOS2, ARID4B, AK1, ADRA2A, AP2B1, ATP1B2, ATP1B3, AIFM1, ANXA4, MICALL2, MEGF10, TACSTD2, AIDA, ANGPTL2, PADI2, ARHGAP30, AHSP, ADAM9, ARF6, ARHGEF1, ADGRG2, ACSL1, APRT, AMIGO1, ABL1, ANXA3, ACOT13, AP3B1, ANXA1, ADCYAP1R1, ATP2B4, ADGRF5, APOB, ENTPD2, ADGRV1, ATF2, AMPD3, ARID3A, ASS1, AP3S2, ARL13B, WASF3, ACTN4, ADAMTSL4, ARHGEF12, RGMA, AK2, AKR1B10, BMAL1, ATP1B1, ATP1B4, AFM, PTPRB, PDIA4, AHSA1, ARAF, ACTN2, DBH, ARNT, ADAMTS1, DNPEP, ATG4A, NFATC1, HGF, CXADR, ADH1B, ANXA10, ANK2, ANKRA2, ATF4, ANGPTL7, AKAP12, ARHGAP1, AKT2, FHIT, AGBL2, ATG16L1, FCGR2A, EIF5, APLP1, ACE2, ATP5F1D, ALMS1, ATOX1, AKT1S1, SPRY2, ARMCX2, ABRAXAS2, PI16, CILP, ACY1, AMOT, AMFR, AGR3, ALDH2, ALPI, ARTN, AMDHD2, FGF2, ARG2, A1BG, ARHGAP5, AGRP, IGSF9

Column: media-2.pdf-93-HTR1A
Genes (106): ITGB1BP2, IL2RG, INPPL1, LACTB2, HTRA2, IL3, KCTD5, INPP1, KRT8, ITGB1BP1, IL5, IL15, ISM2, KHDC3L, KRT6C, INSL3, LARP1, KIFBP, LAP3, IZUMO1, IL20, L3HYPDH, IGF2BP3, IGFL4, ITGB1, KCNIP4, IL21R, JPT2, IL1A, IGLON5, ITM2A, KIRREL1, ITGAX, KLRB1, KIAA1549, JUN, IL4, IGFBP1, IFIT1, IL9, IMPACT, ITGA5, IL13RA1, ICA1, ID4, KLF4, IKBKG, IMPG1, IRAK4, KCNH2, KAZN, IFNW1, IRAG2, IL17A, IL2, IKZF2, IL12RB2, KIAA1549L, KRT14, IL1B, LAMA1, KRT17, IL18RAP, LAMTOR5, IL13RA2, KIF22, IGFBP4, KIF1C, KIAA2013, ITPRIP, IFNL1, IL6, IL11, KLRF1, KIF20B, IFNL2, L1CAM, JMJD1C, IL24, IGBP1, IFT20, HTR1B, INSR, IL31, ING1, KLRC1, IL20RA, IDS, INPP5J, IL33, IVD, LAMP2, KRT18, KCNC4, IL25, IL18BP, KDM3A, IL2RB, IFNG, IL3RA, IGDCC3, IL13, JCHAIN, KLHL41, IRAK1, ILKAP

Column: media-2.pdf-94-LAT
Genes (105): LILRA4, MYL11, MTSS1, MRPS16, MAG, MORF4L1, MZT1, MNDA, MYL3, LYPLA2, MORF4L2, MYH7B, MRPL58, MAPT, MCTS1, MLLT1, MRPL24, LEO1, MAP1LC3A, METAP1, MCEMP1, LRRC59, NCK2, MYOM1, MPRIP, MRPL28, MFAP3L, MRPL52, MESD, MYBPC2, MXRA8, METAP1D, LSM1, MYO6, MYH9, MYL1, LMOD2, MANSC1, LMNB1, MED21, MYL6B, MRPL46, MAEA, MVK, MAGEA3, MANEAL, MAP1LC3B2, MARS1, MYBPC1, LPP, MYL4, MED18, MYO9B, MAP3K5, LMNB2, MYCBP2, LTO1, MB, MKI67, MUCL3, NAA80, MAPRE3, MMP15, MAGED1, MDK, LYPD1, MTPN, LELP1, MTR, MFAP3, LDLR, LSM8, NARS1, LBR, MN1, LRP2, NAA10, LYN, MNAT1, MAD1L1, MORC3, LETM1, LIF, MORN4, MSTN, LRP1, LRFN2, NAGA, LAT2, METAP2, NACC1, NBN, NAMPT, LRP2BP, LRTM1, LEP, MINK1, MPIG6B, MYH4, MTDH, MYOM2, C1orf56, MFAP5, MTHFD2, MAP2K6

Column: media-2.pdf-95-NCLN
Genes (106): NIT2, PBK, PHYKPL, OPHN1, PAGR1, PLA2G7, NPC2, NEDD4L, OSBPL2, NENF, PECAM1, NFIC, NUP50, NDUFS6, NOTCH1, NPPC, NFAT5, NOTCH3, NDUFB7, NDST1, NME3, PHOSPHO1, PALLD, NUDT15, OTUD6B, OGFR, PDIA2, NHLRC3, PBXIP1, NPTN, OPTC, PGM2, NXPH1, NPL, NEK7, NXPE4, PCBP2, PAFAH1B3, NDUFA5, PDLIM5, PGR, NECAP2, PAFAH2, OTUD7B, NEFL, OXCT1, OGT, NPR1, NUDC, NT5C1A, NME1, NGFR, NMT1, NFX1, NXPH3, PFDN6, PDGFB, PDAP1, PLG, PDGFA, PLA2G10, NLGN2, NLGN1, PIKFYVE, NUBP1, NMNAT1, PDP1, NUDT10, PLCB1, NOP56, NTRK2, NGRN, PDE4D, NRGN, PALM3, OFD1, PFDN2, NPHS2, PLAU, NEB, NRXN3, PDE1C, PCYT2, NRN1, PHLDB2, NDRG1, PDLIM7, PDRG1, PFDN4, NMRK2, PAK4, PCARE, NGF, NEDD9, NTF4, NFYA, PCNA, NOS3, NFATC3, PHLDB1, PDCL2, NECTIN1, PDXDC1, PAIP2B, NFKB2, PITHD1

Column: media-2.pdf-96-PLIN1
Genes (106): RGS8, POLR2F, PMCH, PTPRR, PPT1, PSMD1, RANBP2, RAD51, PNMA1, PNLIP, RNF41, RBKS, PPP1R2, PSMD5, PTP4A3, RBM19, RFC4, PNMA2, RAB10, RICTOR, RNF168, PSIP1, RNF4, PLPBP, PSMG3, PRKAR1A, RAPGEF2, PPIE, RRAS, PPIB, PTEN, PNPT1, PQBP1, PRR5, PRUNE2, PTPN6, RBM25, PMS1, REN, RANGAP1, PPM1B, PPP1R12B, RAB3GAP1, RAB6B, PTRHD1, RAB37, PPM1A, PTH1R, PPP1R12A, RP2, RCOR1, RAB33A, PPME1, RELB, RBPMS, RCC1, PTTG1, PPP1CC, PRKD2, PLXNB3, RGCC, PROS1, PPY, RIPK4, PRKAR2A, PRL, REPS1, PPP1R9B, PRKAG3, RBFOX3, PTH, RNF5, REST, PSMC3, PRAME, PRKRA, PPIF, RAB27B, PRC1, RPS10, POLR2A, PMVK, RGL2, RLN1, PRCP, RPGR, RAP1A, REXO2, RASA1, RNF31, POF1B, PTPN1, RETN, PREB, RGS10, RRM2, PRDX5, RAC3, RASGRF1, PTPN9, PPP3R1, PSPN, PPBP, RAB39B, PSMA1, PRKCQ

Column: media-2.pdf-98-SUSD1
Genes (106): TRAF3IP2, TP53BP1, TSPAN7, THAP12, UPK3BL1, TALDO1, TNFRSF21, TIA1, UBAC1, TSLP, TNFRSF10C, TAX1BP1, TANK, TMPRSS11B, TPT1, TBC1D5, TRIM26, USP25, UGDH, TGFBR1, USO1, TUBB3, TAP1, TPD52L2, TIMP1, TAB2, VASP, UPB1, TCOF1, TCL1B, TPR, TJAP1, UBQLN3, UBXN1, SYAP1, TAGLN3, SYT1, TMCO5A, TPPP2, TPM3, TARBP2, TFF3, TARS1, TOMM20, TNPO1, TP73, TPRKB, TMSB10, TXK, TNIP1, UFD1, SYNGAP1, TPP1, TXLNA, TARM1, TRIM24, TTN, TMED10, USP47, TET2, TREML1, THSD1, TP53INP1, TRIM21, CIMIP4, VCPKMT, TERF1, TRPV3, TPBGL, TNNI3, TBL1X, TXN, TXNL1, TOP1MT, TRIAP1, TFAP2A, UBE2Z, TDO2, TIMM8A, TSHB, TSPAN1, TMED4, TOP1, TMOD4, TCP11, TNFAIP2, TRAF3, UNG, TBR1, TMED1, TLR2, TPSG1, TREM2, TADA3, THRAP3, UHRF2, UBE2B, TXNRD1, UNC79, SYTL4, TSNAX, TJP3, TBCB, TNF, TSC1, UPK3A

Column: media-2.pdf-99-VEGFC
Genes (32): ZPR1, XIAP, ZCCHC8, VWA5A, VIM, VTA1, WAS, VPS28, VPS37A, YY1, ZNF830, VPS53, VPS4B, ZNF75D, XPNPEP2, XG, VIPR1, ZHX2, VSIG4, YARS1, ZNF174, YTHDF3, WDR46, WASL, ZP4, YJU2, ZNRD2, ZBTB17, VSTM2B, VEGFD, ZNRF4, YWHAQ

Column: media-2.pdf-100-Protein; media-2.pdf-101-Unnamed_0
Genes (18): SERPINI1, KIT, PSG1, GET3, C1QTNF6, GDF15, ELN, ADGRG1, VGF, HAVCR1, GFAP, NPTXR, EGFR, BCAN, HPGDS, NPPB, APOE, NEFL
